Source: Rummagene, which extracts columns of genes from supplementary tables. Genes are given as human symbols even where the study used another organism, and not in the table's order.

Genes (31): ATF2 CHUK DDIT3 DUSP4 DUSP5 DUSP6 DUSP8 FGF13 FGFR2 FGFR4 FLNA FOS GADD45G HRAS IKBKB IL1R1 MAP2K4 MAP2K6 MAP3K8 MAP4K3 MAPK9 MAPKAPK5 MAX PAK2 PPM1B PPP3R1 RAPGEF2 RASA1 RPS6KA3 RPS6KA4 SOS1
Column: 1471-2164-16-S7-S2.nxml--Gene_Symbol
Caption: the MAPK signalling pathway. From the KEGG database, the MAPK signalling pathway comprises of **2**  Occurrence of MAP kinases signalling pathway genes in the studied breast tissue/cell signaturesATF2DUSP8GADD45GHRASIKBKBMAP4K3MAPK9MAPKAPK5MAXPPM1BPPP3R1RAPGEF2RPS6KA4SOS1CHUKFGF13FGFR2MAP2K6PAK2RASA1RPS6KA3DDIT3FLNAIL1R1MAP2K4FGFR4DUSP5MAP3K8DUSP6FOSDUSP4

Paper: PMC4474413
